Paper: PMC5356835
Source: Rummagene, which extracts columns of genes from supplementary tables. Genes are given as human symbols even where the study used another organism, and not in the table's order.

Column: oncotarget-08-2708-s002.xls-candidate-GeneName
Caption: The entire list of candidate variants was listed in **Supplementary Table S1**
Genes (2409): A3GALT2, AACS, AAMP, AASDHPPT, ABCA2, ABCA7, ABCA9, ABCC11, ABCD1, ABCF2, ABLIM2, ACACB, ACAD10, ACAD11, ACBD3, ACD, ACE, ACIN1, ACKR3, ACP3, ACRV1, ACSBG2, ACSF3, ACSL6, ACTG2, ACTN1, ACTN3, ACTR3B, ACTR8, ACVR1, ACVR2A, ADA2, ADAM15, ADAM18, ADAM19, ADAM21, ADAM22, ADAM28, ADAM33, ADAM9, ADAMTS16, ADAMTS18, ADAMTS4, ADAMTS7, ADAMTSL1, ADAMTSL3, ADAP1, ADCY7, ADCY8, ADD3, ADGB, ADGRA1, ADGRA2, ADGRB2, ADGRE1, ADGRF4, ADGRV1, ADHFE1, ADISSP, ADORA2A, ADPGK, ADRA1A, AFDN, AFF1, AGAP3, AGBL1, AGGF1, AGL, AGO4, AGPAT4, AGRN, AHCTF1, AHNAK, AHNAK2, AHR, AICDA, AIRE, AK5, AK9, AKAP12, AKAP13, AKAP4, AKAP9, AKNA, AKNAD1, ALCAM, ALDH1L2, ALDH3B2, ALG1, ALG13, ALG1L2, ALG3, ALKBH2, ALMS1, ALPG, AMFR, AMOTL2, AMY2A, ANAPC1, ANGEL2, ANK1, ANK2, ANKDD1A, ANKIB1, ANKLE2, ANKRD2, ANKRD20A1, ANKRD28, ANKRD30A, ANKRD30BL, ANKRD36, ANKRD36C, ANKRD40, ANKRD44, ANKRD6, ANLN, ANO10, ANO3, ANO5, ANP32A, ANP32E, ANXA1, ANXA8L1, AOAH, AP1G2, AP2A2, AP3B1, AP3B2, AP3S1, AP4B1, AP4E1, AP5Z1, APBB2, APBB3, APC, APC2, APCDD1L, APIP, APOBEC2, APOBEC3F, APOBR, APOD, APPL2, AQP5, AQP7, AQP9, AQR, AR, ARAP2, AREG, ARF3, ARFGEF3, ARHGAP15, ARHGAP21, ARHGAP26, ARHGAP32, ARHGAP4, ARHGAP44, ARHGAP5, ARHGAP9, ARHGEF10L, ARHGEF33, ARHGEF35, ARHGEF40, ARHGEF5, ARK2N, ARL14EP, ARL6IP6, ARL8B, ARMCX1, ARMH3, ARMH4, ARPC4, ARPC4-TTLL3, ARPP21, ARSD, ASAH1, ASAH2B, ASAP3, ASB11, ASB12, ASB18, ASCC1, ASGR2, ASPG, ASPM, ASPN, ASXL1, ATAD3A, ATAD3B, ATE1, ATF7IP2, ATG16L1, ATG3, ATG4B, ATM, ATN1, ATP10B, ATP13A1, ATP2A1, ATP2B2, ATP2B4, ATP4B, ATP6V0D2, ATP6V1A, ATP6V1H, ATP8B3, ATRNL1, ATXN1, ATXN10, ATXN3, AUTS2, AXL, AZGP1, B3GNT8, B4GALNT3, B4GALT7, BAAT, BACH2, BAHCC1, BASP1, BAZ1B, BBS1, BBS2, BBS9, BCAM, BCAS2, BCL11B, BCL2L1, BCL9L, BCLAF1, BDNF, BDP1, BEST1, BEST4, BEX1, BFSP1, BHLHE40, BICD2, BID, BLOC1S6, BLTP1, BLTP3B, BMP8B, BMPER, BMPR1B, BMS1, BNC2, BOC, BPTF, BRD7, BRD8, BRDT, BRF1, BRICD5, BRIP1, BRSK2, BRWD1, BST2, BTBD8, BTF3, BTN2A1, BTNL9, BUB3, C10orf90, C11orf91, C12orf43, C12orf76, C19orf33, C19orf44, C19orf47, C1D, C1QBP, C1QTNF8, C1R, C1RL, C1S, C1orf116, C1orf167, C3orf52, C5orf63, C7orf57, CA14, CA2, CA3, CABP1, CACNA1D, CACNA1E, CACNA1S, CACNA2D1, CACNB1, CACNG1, CADPS, CAGE1, CALML4, CALR, CAMLG, CAND2, CAPN2, CAPN5, CAPRIN2, CAPZA1, CARD8, CARS1, CASP4, CATSPER2, CATSPERD, CATSPERG, CATSPERT, CBX4, CCDC102A, CCDC14, CCDC146, CCDC159, CCDC174, CCDC18, CCDC184, CCDC198, CCDC22, CCDC59, CCDC63, CCDC66, CCDC74A, CCDC74B, CCDC88C, CCER1, CCL4L1, CCNA1, CCNB2, CCNC, CCNDBP1, CCNJ, CCNT1, CCR9, CCS, CCZ1B, CD163L1, CD180, CD1A, CD1E, CD209, CD2BP2, CD34, CD36, CD63, CD81, CD8B, CDC25A, CDC27, CDC42BPG, CDCA3, CDCA7, CDCP2, CDH12, CDH23, CDHR5, CDIPT, CDK11A, CDK11B, CDK2, CDKN2A, CDKN2AIP, CDR2L, CDRT4, CEACAM1, CEACAM20, CEL, CELA2B, CELF3, CELF4, CEMIP2, CEP152, CEP164, CEP170B, CEP295, CEP57, CEP70, CEP97, CERCAM, CETN2, CFAP100, CFAP20, CFAP221, CFAP251, CFAP43, CFAP57, CFAP61, CFAP74, CFH, CFTR, CGB1, CGRRF1, CHCHD7, CHD1, CHD1L, CHD4, CHEK2, CHGA, CHI3L1, CHL1, CHMP2B, CHRFAM7A, CHRNB1, CHST11, CHST15, CHTF18, CHTOP, CIAO3, CIBAR2, CILP2, CIMAP1A, CIMIP2B, CISD2, CLASP1, CLCA4, CLCNKB, CLEC18A, CLEC18B, CLEC2D, CLEC3A, CLEC4D, CLEC4E, CLEC9A, CLGN, CLIC4, CLIP1, CLMB, CLN6, CLPTM1L, CLSTN1, CLTC, CLVS1, CMC1, CMKLR2, CNDP2, CNGB1, CNIH4, CNKSR2, CNOT2, CNOT3, CNOT6L, CNOT7, CNRIP1, CNTF, CNTFR, CNTN4, CNTNAP2, CNTNAP3, CNTNAP3B, COA7, COASY, COBL, COG6, COL11A1, COL15A1, COL1A1, COL1A2, COL22A1, COL23A1, COL24A1, COL25A1, COL2A1, COL4A2, COL4A5, COL5A3, COLEC11, COLQ, COPB1, COPG2, COPS4, COQ3, COQ8A, COX11, COX19, COX4I2, CP, CPA1, CPA4, CPLANE1, CPSF7, CRABP1, CREG1, CRELD2, CRYAB, CRYBG2, CRYZ, CS, CSF3R, CSGALNACT2, CSH2, CSNK1D, CSNK1E, CSNK1G3, CSRP1, CSRP2, CST3, CTAG2, CTAGE15, CTAGE4, CTAGE6, CTAGE9, CTBP1, CTC1, CTCFL, CTNNA3, CTNND2, CTSE, CTSF, CTSW, CTSZ, CTU2, CUX2, CWF19L1, CWF19L2, CXCL3, CXXC4, CYB5R1, CYBA, CYLC1, CYP2A7, CYP2B6, CYP2E1, CYP7A1, CYTH3, CYTIP, D2HGDH, DACH2, DAGLB, DBH, DCAF11, DCAF5, DCAF7, DCBLD1, DCDC1, DCHS2, DCK, DCTN1, DCTN3, DDX11, DDX18, DDX24, DDX47, DDX54, DDX55, DEDD, DEFB105B, DEFB107A, DEFB108B, DEFB126, DEFB131A, DEPDC5, DES, DEUP1, DEXI, DFFB, DGCR6L, DGKB, DGKI, DHPS, DHRS1, DHRS4, DHX30, DHX38, DHX57, DHX9, DIS3, DIS3L2, DISP3, DLGAP4, DLGAP5, DMBT1, DMD, DMGDH, DMRT3, DMRTA2, DMWD, DMXL1, DNAAF19, DNAH1, DNAH11, DNAH12, DNAH17, DNAH6, DNAH8, DNAI3, DNAI4, DNAJB2, DNAJC13, DNAJC2, DNAJC6, DNM2, DNMT1, DNMT3B, DNTTIP2, DOCK7, DOK1, DONSON, DOP1A, DOT1L, DPH6, DPY19L2, DPYSL4, DQX1, DRC11L, DRC12, DRD4, DRP2, DSCAM, DSCAML1, DSEL, DTNA, DTNBP1, DTWD2, DTX1, DUOX2, DUSP16, DYNC1H1, DYNLT1, DYNLT2, DYRK1B, DZANK1, DZIP1L, EARS2, EBF1, EBP, ECHDC2, EEF1A1, EEF1B2, EEF2KMT, EFCAB12, EFCAB5, EFCAB9, EFEMP2, EFHD1, EFR3B, EFS, EGR3, EHD2, EHF, EIF1, EIF1B, EIF3C, EIF4B, EIF4G1, EIF4G2, ELAC2, ELAPOR2, ELF2, ELL, ELN, EMC2, EMD, EMP2, ENDOV, ENG, ENGASE, ENO3, ENPP3, ENTREP2, EOGT, EP300, EP400, EPAS1, EPB41L4A, EPCIP, EPHA10, EPHA2, EPHA5, EPOP, EPPK1, EPS15, EPSTI1, ERAP1, ERAP2, ERBIN, ERCC2, ERI2, ERICH5, ESCO1, ESPL1, ESRP1, ESRRA, ESYT2, ETF1, ETV1, ETV3L, EVC, EVC2, EVI5, EWSR1, EXD1, EXD3, EXOC7, EXOSC10, EXOSC4, EXOSC8, EXOSC9, EXPH5, EXTL3, EYS, F13A1, FAAP20, FABP2, FABP6, FADS2, FAF1, FAF2, FAHD2A, FAHD2B, FAM110C, FAM120B, FAM131C, FAM135A, FAM13A, FAM13B, FAM13C, FAM149B1, FAM153A, FAM163A, FAM185A, FAM204A, FAM20A, FAM228A, FAM53C, FAM86B1, FAM86B2, FAM90A1, FAM90A23, FAM9B, FAN1, FANCA, FANCB, FANCD2, FANCD2OS, FARP2, FASN, FBH1, FBLN5, FBN3, FBRSL1, FBXO2, FBXO34, FBXO39, FBXO5, FBXW12, FCAMR, FCGR1A, FCGR2B, FCGR2C, FCHO2, FCHSD1, FCRL1, FCRL5, FDFT1, FDXACB1, FER, FEZ1, FGD2, FGFBP1, FGFR1OP2, FGL1, FHAD1, FHIP2A, FHOD1, FIBCD1, FIBIN, FICD, FIG4, FITM2, FKBP15, FKBP6, FLG, FLNC, FNDC3B, FOCAD, FOLH1, FOXB1, FOXB2, FOXD4L3, FOXN4, FOXP1, FOXP4, FPGT, FREM2, FRG1, FRG2B, FRG2C, FRMD3, FRMD4A, FRMPD2, FRYL, FSD1L, FSTL3, FSTL5, FYB2, FYCO1, G3BP1, GABRA4, GABRB3, GADL1, GAREM2, GARIN3, GARIN4, GART, GAS6, GAS7, GATA1, GBP6, GCA, GCLC, GCN1, GCNT2, GCSH, GDF7, GEMIN4, GEN1, GFI1, GFM1, GGA1, GGTLC1, GIGYF2, GIMAP2, GIPC3, GIT2, GJC3, GLP1R, GLP2R, GLRA2, GLS, GMNN, GNA15, GNAI2, GNAI3, GNAQ, GNB1L, GOLGA2, GOLGA4, GOLGA6A, GOLGA6B, GOLGA6C, GOLGA6L10, GOLGA6L4, GOLGA8A, GOLGA8H, GOSR2, GOT1, GP1BA, GPAT2, GPATCH8, GPC1, GPC2, GPHB5, GPR156, GPR157, GPR171, GPR21, GPR32, GPR50, GPRC5D, GPRIN1, GRAMD1C, GRB10, GRIA3, GRIA4, GRID2IP, GRIK1, GRINA, GRK2, GRM1, GSDMC, GSE1, GSR, GSTM3, GSTT4, GTF2E1, GTF2H2, GTF2H2C, GTF2I, GTF3C3, GXYLT1, GYPB, H2BC18, H4C1, H4C16, H6PD, HADHB, HAO1, HAPLN4, HAVCR1, HDAC7, HEATR3, HECTD4, HEPACAM, HERC2, HERC3, HES1, HEXA, HEXD, HEXIM1, HEXIM2, HGD, HGS, HIKESHI, HIRIP3, HK2, HM13, HMCN1, HMCN2, HMG20B, HMGCS1, HMGN2, HNF4G, HNRNPC, HNRNPCL1, HOMEZ, HORMAD1, HOXB1, HPCA, HPN, HPS4, HRNR, HS3ST3A1, HS3ST6, HS6ST1, HSD17B7, HSH2D, HSP90AA1, HSP90B1, HSPA6, HSPD1, HTR1A, HTR3D, HTRA4, HYOU1, IBTK, ICA1, ICAM3, ICAM4, ICOSLG, IDH3G, IER3IP1, IFI27L2, IFNA10, IFNA4, IFNGR1, IFT70A, IFT74, IGF1R, IGF2BP1, IGF2BP3, IGFLR1, IGLL1, IGSF3, IGSF9, IKBKB, IL18R1, IL1RAPL1, IL1RN, IL20RA, IL23R, IL27RA, IL32, IL6R, ILDR1, IMPDH2, INF2, INPP5A, INPP5K, INS-IGF2, INSIG2, IPO5, IPO7, IPO8, IQGAP2, IQGAP3, IQSEC1, IRAK4, IRF3, IRF9, ISYNA1, ITFG1, ITGA2, ITGA2B, ITGA6, ITIH1, ITIH2, ITIH5, ITPA, ITPKA, ITPR1, ITPR2, ITPRID2, JAK1, JAK2, JMJD1C, JSRP1, KALRN, KANK1, KANSL1, KAT2B, KAT6A, KATNAL2, KATNBL1, KATNIP, KAZALD1, KCNA3, KCNB1, KCNC2, KCNC4, KCNH1, KCNH3, KCNH5, KCNH6, KCNJ12, KCNJ16, KCNK1, KCNK10, KCNK2, KCNN3, KCNQ3, KCNT2, KCNV2, KDM3B, KDM4A, KDM5B, KDM5C, KDM6B, KDM7A, KGD4, KHK, KIAA0408, KIAA0825, KIAA1755, KIF12, KIF18A, KIF1C, KIF21B, KIF26A, KIF26B, KIF5B, KIF7, KLF6, KLHL23, KLHL7, KLK2, KLK5, KLRC2, KLRF1, KMT2C, KNCN, KNL1, KNTC1, KRABD3, KRR1, KRT26, KRT3, KRT31, KRT39, KRT4, KRT6B, KRT6C, KRT7, KRT77, KRTAP10-10, KRTAP10-4, KRTAP10-6, KRTAP4-11, KRTAP4-5, KRTAP4-6, KRTAP4-7, KRTAP4-9, KRTAP5-1, KRTAP5-10, KRTAP5-4, KRTAP5-5, KRTAP9-1, KRTAP9-2, KRTAP9-3, KRTAP9-4, KRTAP9-8, KSR1, LAIR1, LAIR2, LAMA2, LAMB1, LAMC2, LANCL1, LAPTM4B, LARP4, LBX1, LBX2, LCNL1, LCORL, LCP2, LEFTY1, LENG9, LFNG, LGALS3, LGALS9B, LGI2, LGR6, LHX1, LILRA6, LILRB1, LILRB2, LILRB3, LIMS1, LMAN2L, LMO7, LMX1B, LOXL4, LPCAT3, LPO, LRATD1, LRIG1, LRIG2, LRIT2, LRP1, LRP10, LRP2, LRPPRC, LRRC1, LRRC2, LRRC37A3, LRRC45, LRRC47, LRRC58, LRRC8C, LRRCC1, LRRD1, LRRFIP2, LRRN3, LRRTM2, LRTM1, LTBP1, LTBP3, LTBP4, LTF, LTN1, LTV1, LVRN, LY9, LYPD2, LYPLAL1, MACC1, MACROH2A1, MADCAM1, MAGI3, MAMDC4, MAN1A2, MAN1B1, MAN2C1, MANEA, MANSC1, MAP1LC3B, MAP2, MAP3K11, MAP3K4, MAP3K5, MAP4, MAP4K5, MAP6D1, MAPK10, MAPKAPK2, MARCHF3, MARCO, MARF1, MARK1, MARK3, MAST2, MAT1A, MAT2A, MAT2B, MATCAP1, MATN4, MBD3L4, MCF2L, MCM4, MCM6, MCM8, MCTP2, MED15, MED23, MEF2A, MEF2D, MEFV, MEGF8, MERTK, MESP2, METAP2, METRNL, METTL17, METTL27, METTL2B, METTL5, MFF, MFSD1, MGA, MGAM, MIA2, MIB2, MICALL2, MICOS10, MICU3, MIEF2, MIER1, MIIP, MINK1, MIOX, MIX23, MKI67, MKNK1, MLLT10, MLXIPL, MMP19, MMP28, MOB3A, MOB3B, MOB3C, MOCOS, MOGS, MORC1, MPHOSPH9, MPV17, MRNIP, MROH1, MRPL1, MRPL13, MRPL24, MRPL58, MRPS16, MRPS28, MRS2, MST1, MT1F, MTA1, MTF2, MTG1, MTMR6, MTRF1L, MTSS1, MTUS1, MUC12, MUC13, MUC16, MUC17, MUC19, MUC2, MUC20, MUC3A, MUC4, MUC5AC, MUC5B, MUC6, MUS81, MVD, MYBBP1A, MYCN, MYH15, MYH2, MYH3, MYH7B, MYL6, MYLK3, MYO15A, MYO18B, MYO9A, MYOC, MYOCD, MYPN, NAAA, NADSYN1, NAGPA, NANOG, NANS, NAPEPLD, NASP, NBEA, NBEAL1, NBPF1, NBPF10, NBPF12, NBPF14, NBPF15, NBPF20, NBPF8, NBPF9, NCAM1, NCF1, NCF4, NCK1, NCLN, NCOR1, NCOR2, NDFIP1, NDRG4, NDUFA10, NDUFAF6, NDUFB1, NDUFB2, NEB, NEDD4, NEFH, NEK1, NEK10, NEK11, NEK7, NEK9, NELFCD, NELL2, NEMP2, NETO1, NEU3, NF1, NFATC3, NFE2L2, NFE2L3, NFKB1, NFKBIA, NFKBIZ, NFYB, NFYC, NHLRC3, NHP2, NICOL1, NIN, NKAIN4, NLRC3, NLRP1, NLRP11, NLRP6, NMD3, NME1-NME2, NNT, NOBOX, NOC2L, NOL4, NOL9, NOP16, NOTCH2, NOTCH3, NPAT, NPDC1, NPHP1, NPHP3, NPIPB15, NPL, NR2E3, NR6A1, NRAP, NRDC, NRG1, NSD2, NSUN6, NT5DC2, NTF3, NTN3, NUF2, NUFIP1, NUMA1, NUP107, NUP153, NUP188, NUP205, NUP210L, NUP43, NUP54, NUTM2A, NUTM2B, NUTM2D, NUTM2F, NUTM2G, NXF2, NYAP2, OAS1, OAT, OAZ2, OBSCN, OBSL1, OCIAD2, ODAD1, ODAD2, ODR4, OGFOD3, OGFR, OR10AD1, OR10G6, OR10G8, OR11H12, OR11H2, OR13C9, OR14A16, OR1E1, OR1L4, OR1S1, OR2A7, OR2L3, OR2M3, OR2M5, OR2T29, OR2T3, OR2T33, OR2T34, OR2T35, OR2T7, OR4K5, OR4L1, OR4N2, OR5H14, OR5H15, OR5K1, OR5K3, OR5K4, OR6C70, OR7C2, OR8G3, OR8I2, ORM1, OSBPL1A, OSBPL8, OTOA, OTOF, OTOP1, OTUB1, OTUD3, OVCH2, OVOL1, P2RX2, P2RX5, P3H2, PABPC1, PABPC1L, PABPC3, PACS2, PADI3, PAK2, PAK6, PALLD, PAM, PANK3, PANK4, PAPOLA, PAPPA2, PARD3B, PARG, PARP3, PARP4, PARP8, PASD1, PAX3, PCARE, PCBP3, PCDH10, PCDH12, PCDH15, PCDH7, PCDHA1, PCDHA11, PCDHA5, PCDHA6, PCDHA9, PCDHB13, PCDHB2, PCDHB4, PCDHB9, PCDHGA10, PCF11, PCMTD1, PCNX3, PCSK1, PCSK5, PDCD11, PDCD4, PDE1B, PDE4DIP, PDGFB, PDGFRA, PDHX, PDIA3, PDLIM4, PDS5A, PDZRN3, PEAR1, PEBP4, PENK, PER1, PER2, PERM1, PERP, PEX19, PFKFB3, PFN2, PGC, PGM3, PGR, PHACTR3, PHAX, PHF10, PHKB, PHKG2, PHLPP1, PIEZO2, PIGC, PIK3C2B, PIM3, PINX1, PIP5KL1, PITPNC1, PIWIL4, PJA2, PKD1, PKD1L3, PKD2, PKD2L1, PKDREJ, PKHD1, PKP1, PKP2, PLCH2, PLCXD2, PLD1, PLEC, PLEKHA1, PLEKHA6, PLEKHG2, PLEKHG3, PLEKHG4B, PLEKHH2, PLEKHH3, PLEKHM2, PLEKHO2, PLGLB2, PLIN4, PLXNA1, PLXNA2, PLXNB1, PLXNB2, PLXNB3, PMS1, PMS2, PNCK, PNISR, PNPT1, POFUT2, POGLUT2, POLE, POLG, POLL, POLR2E, POLR2H, POLRMT, POM121, POMC, POMT2, POMZP3, POPDC3, POT1, POTEC, POTED, POTEE, POTEF, POTEG, POTEH, POTEI, POTEJ, POU2F1, POU5F1B, PPA1, PPARA, PPARGC1B, PPFIBP2, PPHLN1, PPIC, PPIG, PPIP5K1, PPM1A, PPM1J, PPM1M, PPOX, PPP1R14C, PPP1R37, PPP1R3A, PPP2R1B, PPP5C, PRAG1, PRAMEF1, PRAMEF10, PRAMEF11, PRAMEF12, PRAMEF13, PRAMEF19, PRAMEF2, PRAMEF22, PRAMEF4, PRAMEF6, PRAMEF7, PRB1, PRB2, PRB3, PRB4, PRCP, PRDM10, PRDM16, PRDM6, PRDX5, PREX2, PRG2, PRH2, PRICKLE4, PRIM2, PRKACA, PRKAR1B, PRKCG, PRKD2, PRKDC, PRKG1, PRMT2IP, PRMT5, PROM1, PROM2, PROSER1, PROZ, PRPF3, PRPF40A, PRR14L, PRRC2B, PRRC2C, PRRT4, PRRX1, PRSS1, PRSS3, PRSS36, PRSS57, PRTFDC1, PSAPL1, PSD3, PSD4, PSG1, PSG2, PSG4, PSG7, PSMC1, PSMC6, PSMD2, PSMD5, PSMF1, PSMG1, PSPN, PSTK, PTCHD3, PTGES2, PTK2, PTPDC1, PTPN21, PTPRC, PTPRD, PTTG1IP, PURG, PUS7, PWP2, PYCR1, PYDC2, PYGB, PYGL, PYGO2, PYROXD2, QKI, QPRT, QRICH1, QSOX1, RAB13, RAB3GAP2, RAB40C, RAB6A, RAB6D, RACGAP1, RACK1, RAD17, RAD54L2, RAD9A, RADIL, RALY, RANBP2, RAP1GAP, RARA, RARRES2, RASA4, RASAL2, RASGEF1A, RASGRP2, RASGRP4, RASSF5, RASSF6, RB1CC1, RBBP8, RBFOX1, RBM26, RBM33, RBM42, RBM43, RBM45, RBMXL1, RBMXL3, RBX1, RCC1L, RDM1, REC8, REDIC1, RETSAT, RFPL4A, RGMA, RGPD2, RGPD3, RGPD4, RGPD5, RGPD8, RGR, RGS14, RGS22, RGS4, RGS5, RHBDD3, RHD, RHOBTB2, RIMBP3B, RIMS1, RIMS2, RINT1, RIPK1, RLIM, RMDN2, RND3, RNF145, RNF167, RNF212, RNF212B, RNF213, RNF216, RNF43, RNF8, ROR1, ROR2, RORC, RP1L1, RPAP1, RPF2, RPGRIP1L, RPL14, RPL18, RPL23, RPL26, RPL29, RPL31, RPLP0, RPS12, RPS20, RPS3, RPS4X, RPS6KA5, RPS6KL1, RPSA, RPSA2, RPTN, RPUSD3, RRAGB, RRBP1, RRM2, RRP1B, RRP7A, RSAD1, RSBN1L, RSF1, RSPH14, RSPRY1, RSU1, RTKN2, RTL9, RTN2, RTTN, RUBCN, RUMY4, RUSC2, RWDD4, RXFP3, RXRA, RXRG, RYR1, RYR3, S1PR4, SACK1A, SACK1D, SACK1G, SAFB, SAFB2, SALL2, SALL4, SAMD1, SAPCD2, SART3, SBK1, SBNO2, SBSN, SCAMP1, SCAMP4, SCAMP5, SCARA5, SCGB1C1, SCLY, SCN10A, SCN1A, SCN3A, SCN8A, SCRIB, SDHA, SDHAF2, SDHD, SDK1, SDK2, SDR39U1, SEC13, SEC14L1, SEC24B, SEC31A, SEC31B, SEC63, SEMA3G, SEMA4G, SEMA5B, SERF1A, SERHL2, SERPINA3, SERPINA5, SERPINB8, SESN3, SET, SETD3, SETX, SEZ6L, SF3B1, SF3B3, SF3B5, SFTPB, SGK1, SGK2, SGO2, SH2B3, SH2D2A, SH3BP1, SH3GLB2, SH3TC1, SHLD2, SHMT2, SHROOM3, SIDT2, SIGLEC1, SIGLEC10, SIGLEC11, SIGLEC16, SIPA1, SIPA1L3, SIRPA, SIRT7, SIX1, SKA3, SKIC3, SKIL, SLA2, SLC11A2, SLC12A4, SLC12A9, SLC13A3, SLC13A5, SLC15A5, SLC16A14, SLC16A4, SLC18B1, SLC19A1, SLC1A4, SLC20A1, SLC23A1, SLC24A4, SLC25A17, SLC25A21, SLC25A27, SLC25A35, SLC25A36, SLC25A37, SLC25A41, SLC25A51, SLC26A1, SLC26A9, SLC27A3, SLC27A6, SLC29A1, SLC2A11, SLC2A5, SLC31A1, SLC32A1, SLC35B1, SLC35B4, SLC35G2, SLC35G5, SLC35G6, SLC38A3, SLC38A4, SLC39A5, SLC48A1, SLC49A4, SLC4A1, SLC4A10, SLC5A12, SLC5A2, SLC5A6, SLC6A7, SLC6A8, SLC75A1, SLC7A1, SLC7A10, SLC7A6OS, SLC7A8, SLC9A4, SLC9A6, SLC9B1, SLC9B2, SLCO1B1, SLCO1C1, SLCO4A1, SLFN13, SLK, SLTM, SMAD5, SMAP1, SMARCA4, SMARCC2, SMARCD3, SMC4, SMCO1, SMG6, SMIM11, SMPD3, SMPD4, SNAI3, SNAPC4, SNF8, SNRPA1, SNRPC, SNRPD2, SNX14, SNX19, SNX21, SNX29, SNX33, SOD1, SOFU1, SORCS2, SOS2, SOX13, SOX7, SP140L, SPAG17, SPAG9, SPARC, SPATA17, SPATA31A6, SPATA31E1, SPATA6L, SPATA7, SPC24, SPC25, SPDL1, SPDYE1, SPDYE3, SPDYE6, SPEM2, SPIRE2, SPMIP5, SPNS3, SPPL2A, SPPL3, SPTA1, SPTAN1, SPTB, SPTBN5, SPTY2D1, SQLE, SRA1, SRBD1, SRD5A3, SRGAP1, SRGAP2, SRRD, SSU72L2, SSX4, ST13, ST18, ST6GALNAC5, ST7L, ST8SIA3, STAB1, STAM2, STARD10, STARD5, STEEP1, STIL, STIM1, STIM2, STK31, STK32C, STK38, STPG1, STRADA, STRADB, STRC, STRIP1, STX11, SULT1A1, SULT1A2, SULT4A1, SUMF2, SUN1, SUPT20H, SUSD2, SVIL, SYNC, SYNE1, SYNJ1, SYNJ2, SYVN1, SZT2, TAB1, TAB3, TAF1D, TAF4B, TAF9, TAGLN, TANC1, TANC2, TAOK3, TARBP1, TARS3, TAS1R3, TAS2R1, TAS2R10, TAS2R19, TAS2R30, TAS2R31, TAS2R46, TASOR, TASP1, TATDN2, TBC1D1, TBC1D2, TBC1D3B, TBCEL, TBK1, TBP, TBX3, TBX6, TCEAL3, TCEAL6, TCF4, TCHH, TCIRG1, TCTN3, TDG, TDRD7, TDRKH, TEKT4, TENM1, TENT2, TES, TESMIN, TESPA1, TET1, TEX11, TEX28, TEX47, TFAP2A, TFE3, TFEC, TFR2, TGFA, TGM1, THAP11, THAP12, THAP9, THRA, THSD4, THSD7A, TIAM2, TIMM23, TIMM23B, TINAGL1, TLCD3A, TLL2, TLR2, TLX2, TMCC1, TMED4, TMED9, TMEM102, TMEM130, TMEM131L, TMEM132E, TMEM135, TMEM141, TMEM14B, TMEM150C, TMEM161B, TMEM164, TMEM175, TMEM243, TMEM255B, TMEM26, TMEM39A, TMEM43, TMEM67, TMIE, TMPRSS4, TMT1A, TMTC2, TMTC4, TNC, TNFAIP2, TNFRSF14, TNFRSF21, TNNI3, TNNT1, TNPO1, TNS4, TOB1, TOE1, TONSL, TOP3B, TP53AIP1, TP53BP2, TP53TG5, TPCN1, TPD52L1, TPK1, TPM1, TPM2, TPM3, TPSAB1, TPSB2, TPSD1, TPTE, TPTE2, TRABD2B, TRAF2, TRAF6, TRAIP, TRAK2, TRAPPC11, TRDN, TREML2, TRHDE, TRIM11, TRIM24, TRIM29, TRIM43B, TRIM44, TRIM46, TRIM48, TRIM56, TRIM59, TRIM61, TRIM64B, TRIM64C, TRIM66, TRIM74, TRIOBP, TRIP12, TRMT9B, TRMU, TRNT1, TRPA1, TRPM2, TRPM3, TRPM6, TRPM7, TRPV1, TRPV3, TRPV5, TRUB1, TSC2, TSHR, TSPAN32, TSPAN8, TSPYL1, TTBK2, TTC14, TTC17, TTC39A, TTC39B, TTI1, TTLL3, TTLL7, TTN, TTPA, TTYH3, TUBA3C, TUBA3D, TUBA4B, TUBB4A, TUBB8, TUBGCP6, TUT7, TVP23C-CDRT4, TWIST1, TXLNA, TYW1, TYW1B, UBAP2L, UBASH3B, UBB, UBE2C, UBE2L3, UBE2M, UBE3B, UBE4B, UBP1, UBR4, UBR7, UBTF, UBXN8, UCHL5, UCKL1, UGP2, UGT1A3, UGT1A4, UGT1A9, UGT2B11, UHRF1, ULK2, UNC13D, UNC5B, UNC80, UNK, UPF2, UPF3A, UPK3B, UQCRC1, URB1, USF3, USH2A, USP10, USP2, USP28, USP32, USP33, USP34, USP43, USP49, USP6, UTP11, UTP23, UTP25, VAMP1, VAMP2, VBP1, VCF2, VCL, VCX, VCX3B, VPS11, VPS13A, VPS13C, VPS13D, VPS41, VPS53, VSX2, VTI1A, VWA3B, WASHC1, WASHC2A, WASHC2C, WBP1, WDR1, WDR12, WDR27, WDR4, WDR41, WDR45, WDR59, WDR6, WDR62, WDR7, WDR88, WDTC1, WIPF3, WNT8B, WRAP73, WWC1, WWC2, XAB2, XDH, XIRP2, XKR6, XPO1, XRCC5, XRN1, XYLT2, YEATS2, YIF1B, YTHDF3, YY1, ZAN, ZBTB10, ZBTB11, ZBTB33, ZBTB4, ZC2HC1A, ZC2HC1C, ZC3H11B, ZC3H7A, ZCCHC24, ZDHHC11, ZDHHC11B, ZDHHC12, ZDHHC14, ZDHHC24, ZDHHC3, ZEB1, ZFAND4, ZFHX3, ZFP69, ZFP69B, ZFR2, ZFYVE26, ZGPAT, ZMYND10, ZNF107, ZNF138, ZNF141, ZNF169, ZNF208, ZNF233, ZNF234, ZNF284, ZNF285, ZNF318, ZNF320, ZNF34, ZNF365, ZNF407, ZNF428, ZNF431, ZNF446, ZNF454, ZNF479, ZNF484, ZNF487, ZNF506, ZNF512B, ZNF517, ZNF525, ZNF527, ZNF536, ZNF544, ZNF559, ZNF573, ZNF584, ZNF595, ZNF611, ZNF614, ZNF615, ZNF627, ZNF638, ZNF648, ZNF662, ZNF670, ZNF672, ZNF688, ZNF692, ZNF7, ZNF705A, ZNF705D, ZNF714, ZNF716, ZNF718, ZNF729, ZNF732, ZNF736, ZNF738, ZNF747, ZNF761, ZNF765, ZNF772, ZNF773, ZNF778, ZNF784, ZNF804A, ZNF814, ZNF83, ZNF831, ZNF850, ZNF852, ZNF862, ZNF880, ZNF98, ZNFX1, ZNRF3, ZPLD1, ZSCAN25, ZSCAN30, ZSCAN32, ZYX, ZZEF1
